Source: Rummagene, which extracts columns of genes from supplementary tables. Genes are given as human symbols even where the study used another organism, and not in the table's order.

Genes (11): ARID1A, ATM, ATR, ATRX, BAP1, BARD1, BLM, PALB2, RAD50, RAD52, WRN
Column: cancers-14-02561.nxml--Gene
Caption: some BRCA-wild type tumors and the need for additional biomarkers to detect this phenotype. **Table 1**  Genes involved in HR, their frequencies in BTC, and a summary of evidence in support of sensitivity to PARPi when mutatedARID1AATMATRATRXBAP1BARD1BLMBRCA1/2CHK1/2FANCNBN or NBS1PALB2RAD50RAD51 and paralogsRAD52WRN

Paper: PMC9140037
